Paper: PMC10550832
Gene lists read by software from the paper's tables and supplementary files (Rummagene). Names were converted to human gene symbols, whatever the organism studied; row order is not kept.

Column: main.nxml--Gene
Caption: all the primers before real-time PCR (TaKaRa PCR Thermal Cycler Dices, Takara, Shiga, Japan). **Table 2**  Primers for gene expression by RT-PCRTLR4AntisenseIL-1bCLDN1SOD1GPX1UCPGAPDHHSP70GHrIGF-1
Genes (7): GPX1, HSPA1A, TLR4, CLDN1, GAPDH, UCP1, SOD1
